Gene lists read by software from the paper's tables and supplementary files (Rummagene). Names were converted to human gene symbols, whatever the organism studied; row order is not kept.

Genes (16): AGA CAT CGA GAA GCA GCG GGCT GLS GLYAT GUCY2C MPG SERPINA1 TAT TGM2 TSHZ1 UGT8
Column: 705_2020_4533_MOESM1_ESM.docx-1-Codon_1
Caption: Supplementary material 1 (DOCX 28 kb)

Genes (8): AGA CAT GAA GLYAT SERPINA1 TAT TGM2 TSHZ1
Column: 705_2020_4533_MOESM1_ESM.docx-1-Preferred_codon_1
Caption: Supplementary material 1 (DOCX 28 kb)

Paper: PMC7086886
